Gene lists read by software from the paper's tables and supplementary files (Rummagene). Names were converted to human gene symbols, whatever the organism studied; row order is not kept.

Genes (1140): MEX3B, FKBP10, NRCAM, ELL3, DNAJB8, CMTM1, IFI6, LHFPL4, CEP170B, ETV5, CHIT1, LRRC37A3, CCDC40, CDCA7, GNAZ, GAS2L3, H2BC21, PDGFA, FAM241B, MAPK15, S100A3, H2AC6, SOSTDC1, RCAN1, HSF4, CAPN13, ANKRD65, SLAMF8, ACAN, OR13J1, MAPK4, APBB2, SEZ6, WNT11, NSUN7, CLVS1, LOXL3, CCDC42, CD8A, DNAJC6, NOD2, CYSTM1, C10orf67, ABCG2, FGFR3, DNALI1, XXYLT1, KLK4, CLIP4, PPFIBP1, CDHR2, P3H3, KIF23, SOWAHC, RAB40A, IVL, P3H4, CTSF, ITPRIPL2, MTSS2, SIX3, GOLGA6B, EHD3, KLHL33, ZNF559-ZNF177, SPART, MND1, LGALS1, KBTBD12, LRRC34, FNDC10, HACD1, SHOX2, SERPINI2, FTCDNL1, ARHGAP42, PRAM1, RYR1, SLC39A12, BMP2K, ARHGAP39, KIF21A, FSD1L, ZC2HC1B, SPATC1, ASAH2B, ITGB5, GPT, OSBPL5, GNB4, MYL12BP2, SEPTIN10, CRPPA, PLA2G4A, PAX9, MCHR1, OR2B6, ALK, GJB3, ARRDC5, TMEM244, RTL6, PINLYP, CRIM1, SLC25A27, LEKR1, NPIPA2, PLPP4, GRIN1, TCP11, STPG3, SLC22A23, TMEM151B, CABLES1, OR2L2, NR1I2, TRIM2, HSPG2, HPN, TNFRSF8, SH2D4A, PDPN, PARD6G, ERVFRD-1, IGSF3, PDLIM3, FGF9, SACK1H, CERS6, PCLAF, SPATA24, LDLRAD3, PLEKHN1, SPRED2, LAMB4, SLC16A4, PRKCA, TYRO3, C20orf204, ZBTB8A, ZNF275, MAP2, UGT2B17, RHOD, APLP2, NPM2, GP5, COPZ2, FBXL8, TRPM4, CACNA1B, MYH16, SPAG6, CAVIN1, DDR2, BSPRY, PIANP, ZFYVE9, CLCNKA, ACTRT3, RAB32, KHDRBS3, NEGR1, H2BC12, HAS1, VWA2, CCDC110, PPCDC, STAT4, PTGR1, EPS8L1, HSD3B7, CHRNA7, FBN1, TLCD5, SPMIP2, MYL2, SPRING1, TSPAN1, COCH, LATS2, CHODL, C1QB, DPP4, LMOD1, S100A14, STAP2, LIF, PSD3, LRRC18, MICALL2, NRG1, TRPS1, FAM78B, MOCOS, PVALEF, MACIR, CFAP54, ASIP, SYT11, LTBR, DCBLD1, PCLO, PYCR1, TGFB2, IFITM10, SEC11C, PLEK2, CRYAA, PLXNB1, LHFPL6, PTMS, COL20A1, PAGE2, LRRC49, FARP1, PI15, RGMA, RARRES2, IQSEC2, SPACA6, ZDHHC11, OR2L13, L1CAM, INA, RSPO1, TMEM178B, ZNF560, GCAT, INAVA, DNAAF9, ITPKA, CADM4, SDC3, BIK, BDNF, GTSF1L, SAMD7, TNFRSF1B, PCTP, CDKN2C, LMTK1, MUC16, KIF20A, ESAM, MLN, APOL4, DLX2, TAS2R30, COL9A1, TYMS, AKAP19, PALLD, PTK6, NDFIP2, CPNE8, UPP2, VANGL2, BCL7A, DUSP26, NUDT3, TEX22, CD276, FRMD6, ROGDI, GIMAP8, FBXO27, CNPY1, MST1R, AK4, GCGR, TYMP, DPYSL2, NPAS2, JPH3, LMO3, RNF212B, ADA, PRKCI, MELK, RNF207, GAB1, GOLGA8H, DNAJB5, CNTLN, PTCRA, SCAMP5, FAXDC2, PKN3, MPP7, KSR2, PLCL1, COL19A1, IL40, CDC42BPA, DIP2C, MPV17L, PPL, CHRNA5, MAPK12, PCDH9, TLE1, FRMD5, PDIA2, SLC22A31, CEND1, PHGR1, MSX1, PLA2G2D, ANKRD24, SORBS1, GAL3ST4, PERM1, TPM2, ZNF660, CCDC144A, LRRC75B, IFNA21, PALD1, GLT8D2, C19orf84, CYBRD1, HIVEP3, PDGFRB, GPRIN1, RGL1, CDHR3, ARFGEF3, KIF18B, TSPAN5, ATF5, RNF41, CA9, ZSCAN1, TMEM63C, KRABD2, KATNAL1, CCDC182, LRMDA, KIAA1549, CSMD1, NEURL1B, ZAN, KCNQ3, THEMIS2, LRP4, CHST3, A1CF, WDR49, PRRX2, VSIG10L, CCDC169, H2BC15, TMEM38A, RASSF8, OTX1, PRELID2, TNFSF14, CECR2, TAS2R8, WSB2, DBNDD1, CACNA1F, LHB, PAPPA2, PAX2, GFI1, NTN4, ENOX1, RIMKLB, TP53I3, IGFBP6, PRODH, VDR, ANGPT2, MPP2, PFKP, CDC25A, ST18, EPHA10, ANXA2, BATF3, IMPACT, ENOSF1, LBX2, CHPF, HYAL3, CARD9, ORAI2, PRRX1, ELOA2, LDLRAD2, CCNA1, NPLOC4, HSPA6, NECTIN1, IFI27, NFE2L1, CAV3, RPP25, ADAMTS7, SERPINH1, LANCL3, TST, SPNS2, CPM, PLXND1, GPRIN3, GJB5, LRWD1, TMEM184A, ICAM5, SPTBN5, TESC, DNAH14, AKR1D1, ENPP6, SDC1, GGN, ATP7B, ARMCX1, MKI67, PAQR6, SNX33, SEC16B, SLA2, GLB1L3, FKBP9, SLC22A17, FAM131C, LILRB4, FAM174B, TMT1B, GAD2, CERS1, MPST, SLC41A2, ATOX1, LAG3, IFI44L, CFAP161, PON1, KCNJ2, CLDND2, MOCS1, GYPC, STK33, PKMYT1, CTTN, LOC102724197, DLX4, STAC, HMSD, ZNF521, ZBTB34, KLHDC8B, PDE6G, TMEM125, MYL5, TSPAN9, ZC3HAV1L, CLEC9A, TRPM8, NUDT12, INSM1, EGLN3, MINAR1, NKD2, GPR52, MAP10, MAB21L1, SEMA5B, GRN, MEIS2, TIMD4, CCDC167, PON2, PTGFRN, MSLN, TSPAN11, CRYZL2P-SEC16B, FGFBP3, SLC34A3, RAB43, PRB2, SLC39A14, PGAM4, PIK3R3, KDELR3, MB21D2, ABCA3, CASKIN1, ZFP28, YES1, MATCAP2, NEURL1, C9orf152, WNK2, TDO2, CALML6, PCBP3, IL18, SORBS2, OBSL1, MOK, CKAP2L, VSIG10, UTF1, CAV2, H2BC11, RTKN2, SRRM3, GRAMD2B, RBMS3, RIMKLA, AICDA, ULK2, RAB13, SLC7A3, HHATL, ELFN1, FAM50B, ZNF727, RASAL1, DNMT3L, CACNB3, PLIN4, TTC7B, PSEN2, TRIM9, DNAH6, NFIB, TPST2, RHO, DLGAP5, QPRT, JRK, MYBL2, DDI1, ARSD, HSPA1L, BRSK2, WNK4, TLE6, NLN, ZPBP, ZNF311, LINGO1, LCN15, MTCL2, IFNW1, STARD6, WNT5B, SPIRE2, PXN, FAM114A1, GPR173, KLK15, E2F8, TGFBR3, OTOF, PNMA2, LCA5, CAPG, MEST, SMKR1, C6orf52, MAML3, PLCH2, TSPO, PRRG4, CPA5, A2ML1, NECTIN2, TFF3, OCA2, BCAT1, ANO8, CACNB2, SLC9A2, CERCAM, CHAD, PLD1, ELOVL7, MAP1LC3A, LY6H, DDAH1, COL8A2, CD38, GATA1, BEAN1, DSP, IQGAP3, PMEL, INSRR, XK, SLC26A7, KCNG1, GLB1L2, ADAMTS13, TRIM46, NGEF, SOCS6, LPL, CYP1A1, CD63, AQP7, RHCG, CCDC9B, TIMP1, ARHGEF10, CEP55, MTERF2, SLCO5A1, SERINC2, DBN1, TMEM54, CA12, TBX1, IFNB1, FSD1, GFOD2, CMTM3, CHAC1, EPB41L1, TLR7, CAMKK2, CFAP263, DCDC2, ZNF334, EPDR1, CGB3, WDR88, FAM167B, ASPM, SUSD2, GSDME, PAK1, NSG2, DOCK3, AKAP12, RCOR2, CDC45, SLC44A1, PTGIS, LRRC9, TLR8, SLC10A4, HIBCH, ZNF503, SPR, ZNF471, TMEM17, HSPB7, SLC35G1, SLFN5, CDHR5, LRRTM2, JHY, PRSS3, SLC35F1, TSPAN13, TERT, L3MBTL4, TMEM198, EFCAB6, KLK1, CHST6, CPD, FXYD6, SPMIP8, CFAP251, PLEKHG4B, PTHLH, ZFP92, ADAMTSL4, SERPINB6, PRR11, MYLK, SLC29A1, GCHFR, TTLL1, TP53I11, FKBP5, CADM3, RNASE10, PROB1, ZDHHC19, KANK1, SLC4A11, ETV4, TK2, ACKR2, F10, HRK, CCL25, PEBP1, JSRP1, PPP1R9A, MARVELD1, F11, CORO6, GAGE10, ABHD17C, NPW, ADGRG3, MGAT3, DHRS9, SH3PXD2A, KCNK17, ACVR2A, TGFB1I1, GRK1, LDOC1, C1orf216, CEP295NL, GPR63, ZNF667, LGALS3, MEFV, PDC, THRB, CCDC197, APH1B, RRM2, DMD, RARRES1, PKHD1L1, GSX2, PLEKHA5, RGS7, NINL, TTC39B, SERPIND1, ALDH1A3, STAT1, OTP, BATF2, NQO1, LRRC3, ARHGEF4, CACNG3, SMIM10, NKAPL, SCNN1A, EVA1B, DLL3, PNMA8A, HAVCR2, LIPG, FAM20C, ARMH1, DCLK2, LDB2, GLDN, TPST1, SLC12A8, SEPTIN12, ZDHHC15, ZNF780A, SYT8, LTK, PERP, PNMA6A, ARHGEF40, ADAMTS14, TBX20, APOC1, MYRFL, AGPAT2, S100A11, SH3RF1, CPXM1, OAF, MELTF, MAGEF1, NMNAT2, GRB7, SMOC1, FAIM2, SH2D6, CACNA1C, FAM86B2, SPATA17, PDZD2, RGS11, SATB2, CRIP2, ALDH1B1, SPESP1, NRN1, CCN6, HECW1, DGCR6, NOVA1, HOMER2, MMP14, KIF2C, SEPTIN3, S100A2, STRA8, ATRNL1, TMEM240, PDIA5, DIAPH3, OR2B8, PPP2R2C, CRY1, ISL2, BMP8B, CYP46A1, ZNF112, PIWIL4, AXL, SLC1A3, UCK2, SLC4A3, MID1IP1, TCN2, ZNF462, EMILIN2, MDK, GSTM3, IL17C, TRO, LGALS9C, BYSL, UBE2QL1, SYT13, PPM1L, GLCCI1, APOBEC3B, USP18, PHEX, ERBB3, AGPAT4, HES7, PRSS55, KCTD12, IL17RB, ASPNAT, IQANK1, PRRT1, CYP1A2, ARHGAP18, GRID2IP, CDK2AP1, FGD4, DPEP1, CACNB4, GPR37L1, CYP2J2, POU2F3, NOS1, ZNF578, ADCY3, AFAP1L2, HJURP, ZNF704, GFOD1, HAVCR1, PTPRN2, CSPG5, GPSM1, FANCA, MUCL3, CCSER1, IGF2BP1, CIMAP1B, EVA1C, TRIQK, DEPDC1B, ARNT2, ELOVL6, CBLL2, DRC4, CASS4, UGT2B15, AVPR1B, NDRG4, C3orf52, GIPR, LRP6, STX1B, C4BPB, WNT3A, BTBD19, LAMP3, LDHAL6A, USH2A, ZAR1, DNAH10, MSRB2, WWTR1, IL4I1, REM1, SLC4A10, ARHGAP44, DENND2A, SPMIP7, P2RX2, MAGED4B, RASGRP4, RAB38, SORT1, WNT9A, PLTP, SCN2A, GALNT14, UNC5B, TTC23L, AKAP7, UCHL1, KANK2, CHRND, RUSC2, HYCC1, DCAF12, RHBDF1, KIF4A, KIF5A, TWSG1, CLEC2B, PHACTR2, MBOAT1, CD27, CIMIP2A, DOCK6, LMO7, PLCD3, CDHR1, NOL3, ZNF80, CAV1, TTYH3, ERICH6, POU4F1, SOWAHB, CAMKV, FSTL4, HSPA4L, NETO1, FRMPD1, CDH1, SPIN2A, CACNA1E, ENTPD3, BMAL2, OPHN1, TBXT, KLK2, CELSR2, EPHX2, ANK2, HS3ST1, THAP10, RUFY4, ROBO3, ECE2, NBL1, NMB, DUOXA2, MYLK3, C20orf144, SAMD11, PIF1, ST6GALNAC3, HTRA3, DRP2, RRBP1, ANLN, KCTD3, MNMIP1, CHRNA3, ZNF732, ZNF470, TBL1Y, BMERB1, SLC45A3, TFAP2A, PHKA1, MIXL1, FRK, RCN1, MAGI3, SPC25, NRP2, CYP2A6, CPNE6, TMEM212, GREB1, RGS17, WNT2B, GJB4, LRIT2, ST3GAL4, RTKN, DIPK1B, DKKL1, CACHD1, POU3F3, MCF2L2, GALNTL6, SBSN, RUNDC3A, GLOD5, CNR1, FNBP1L, XYLB, HTRA4, BTBD18, PLBD1, MROH6, COMP, CKLF, TP63, DPYD, CEP112, UNC13B, GATA6, ALDH5A1, S1PR2, CLEC3B, SLC7A11, LRRC8E, ARHGEF25, IGL, SPATA31H1, ZBTB47, TIAM2, RNF24, MSTN, CFAP58, B3GALNT1, TAS2R42, LYPD5, MEIG1, NT5C1A, IPCEF1, MANSC4, TPX2, FRMD4B, KIRREL3, HPCAL4, SPATA7, MANSC1, MAGED4, TOX2, TRABD2A, TAS2R43, NYAP1, UBXN10, SLC12A1, IL15, COLGALT2, PLAAT3, PKD2, RNF224, SPC24, IGLON5, ANKRD13B, FOXRED2, DGKH, CDKL1, BCL2L10, GPC2, CTCFL, TLN2, HIP1, GJB7, C14orf132, PGAP1, IFT81, KL, FLNB, P2RX1, CPNE7, SMTNL1, CLDN3, SLC9A5, ARHGDIG, P3H2, CDH20, COL27A1, EDN2, GALNT16, PLA2G1B, MSI2, LRRIQ4, SHISA3, UTS2R, STRIP2, CNNM1, CPA4, TPTE2, SCN11A, SFTPB, MYO3A, KIF7, GCSAM, KCNK9, HYKK, SLC25A21, CTTNBP2NL, MAP1LC3B2, ZAP70, PRDM16, IFI44, RANBP3L, ASAH2, PLLP, CHRFAM7A, SPIN4, SIPA1L2, POU2AF3, DAAM2, ARPP21, KCNK12, MRO, DNASE1L3, SAPCD2, TLCD2, PTPRF, KCNA2, ALB, NHERF2, ZNF135, VAMP5, OXTR, KLK3, ALKBH4, IGLL5, SLC16A9, PRR18, REPS2, FGFR1, CRYBB1, ACVR2B, PACS2, KLHDC8A
Column: 12859_2024_6022_MOESM7_ESM.xlsx-Whole_Mutated_vs_Unmutated_GE-1-Gene_name

Genes (813): DDX54, NEIL2, MYO10, JAZF1, ASB13, KCNQ5, FBXW8, RIPK3, WWTR1, PLTP, BCAT1, PRKD3, DHX15, SLC43A1, COL4A2, RASAL2, EPM2AIP1, ZNF292, IMMP2L, GAS7, CLIC5, SHB, TAS2R38, CPPED1, AIMP2, ZCCHC4, RBM17, AUTS2, SSH1, PTPRN2, STAT3, CNIH3, MCF2, SGMS1, ZNF644, CAPN8, CHCHD3, NAGPA, PLEKHG7, ART3, FGF2, DLG2, BTNL2, CDX1, CDKN2C, DNAJB13, GNG7, ANKRD34B, CLDN1, CALHM4, TTLL4, TRAM2, UXS1, TEAD1, IL10, CDK6, QSOX2, GRAMD2B, GTF2IRD1, PKP4, FHIT, MORN1, PRDM5, C19orf18, ALKAL1, ARHGEF10L, ZFP2, GSG1, GNB5, ASPH, TM2D1, NPC1, SEMG1, ARSD, PYROXD1, DLG5, NXN, FCRL3, RCCD1, NRF1, CD59, SH3GLB1, ANP32B, SLC1A2, RPLP2, VPS37B, ACVR1, CLEC16A, IWS1, FMNL2, C2orf42, UNC79, TIAL1, LRRC32, PARD3, FGD4, GPRASP3, IDH2, TTPAL, RPTOR, ADAMTSL5, CCL2, SMOC1, SLC34A1, PDXK, LRP11, EDA2R, GNG12, S100A9, RNASE11, PTPN1, D2HGDH, ATXN7, ASB12, CKB, SLC38A4, PYGB, RAPH1, TCF12, EPHB3, LMCD1, SNX13, SOCS3, FEM1C, DENND3, BIN3, MPP2, IVNS1ABP, FARP2, ILRUN, ANKRD33B, SS18, WDR25, TBXAS1, CNNM2, GRIK5, RAN, FOXP1, ACSF3, SCAND3, HMGCL, CENPP, OR7A17, KXD1, EFNB1, TF, BLM, CRIPTO, CBY1, SKIL, DHX8, SNX8, CUX1, SCN8A, PHYH, PALM2AKAP2, SLC38A9, TBCE, SLC66A1, SGTA, MEF2C, DFFA, PHF1, TMEM212, OR51B5, OSBPL10, MED13L, KLB, MSH6, CELSR1, COQ2, DNAJB6, SHC2, RRM2B, CRPPA, ARMH3, MB, CDH23, LRRC47, STAT5B, WDPCP, HTT, PTCD2, HMGN1, FIBCD1, LRIG1, GORASP2, NFATC1, TSBP1, MAGEB4, GPRIN3, ESD, MTERF4, ZNF599, BCL2A1, NGEF, MRPL3, SMURF1, CFAP20DC, DNAJB14, SRPX, FMN1, ST7, PLCH2, FGF1, EEF1E1, MDFIC, DISP3, OGG1, RNF19B, CASQ1, VWC2L, FMO3, ZNF367, TNF, PPARG, INSR, RAX2, UTP11, PLP1, DOCK2, TNKS, GAP43, ZNF197, MCC, NME9, ONECUT3, UBAC2, CGNL1, PXDC1, RFTN1, SMAD3, PUS10, TCEAL6, LIMA1, OLR1, VSX1, FSIP1, LTBP4, KHDRBS2, CFAP65, SLC36A1, KANK3, MAN1C1, RAD23A, CZIB, SDCCAG8, MGMT, ANK2, GPR55, SPON1, DRC12, ERICH1, ERCC6, ZNF516, SASH1, ASAP3, BABAM2, PLG, RPS7, UPP1, STARD13, AGO3, MAML3, PRDX3, DCUN1D5, CTBP2, USP12, TSNARE1, RNASE10, AICDA, ATP6V1E2, MARS2, HMSD, STRA8, ARHGAP15, TOM1L2, TSHZ2, MPDU1, DIXDC1, CFAP251, HMCN1, CFAP58, CD81, MKKS, NACC1, DOK2, NINL, UTRN, MUC13, CHRNE, GALNT14, AFMID, ITGB2, CR1L, CD1D, RNASE1, CDKL5, LYRM4, HCAR3, SACK1H, PIP4K2A, GPR25, PHF11, IL20, AP2A1, NAPEPLD, TBC1D19, UCK2, CETN2, TRIO, HEATR5A, CAPN2, RADIL, GBP1, CES3, RABGAP1L, SMG9, NAPG, RGS8, SNRNP25, RPL17, SLC16A4, CTBS, FARP1, PLET1, FBXO10, TMEM31, CCDC91, SRGAP3, CACHD1, MED11, IL12B, NTM, LRRC43, AP1S3, MRC2, IQSEC2, RSPRY1, RAPGEF2, CD44, POLA1, CDKAL1, SLC1A1, IL36R, CD300LF, TRNAU1AP, DTX1, PNCK, IBTK, PPT2, SULT2B1, SMG7, CYP19A1, OSBPL9, TUBB, ZEB2, RRM2, KLF12, MED1, HOXA4, QTGAL, PRR5L, DRP2, HECW2, EPS15, TNXB, NINJ2, BZW2, HDAC9, NUGGC, USP6NL, KLHL6, ASXL1, PTK2B, MUC21, ERC2, FBXO4, RNF144B, PPP6R1, PGBDF, FBXL3, FYTTD1, DENND2B, TAB1, CCNG2, TMEM132B, METAP1D, OPTC, IL21R, RPL22L1, LIN7A, BBS9, UBE2A, BANK1, TMEM108, MYO9B, MAP4K4, UBE2U, ZFYVE28, EHF, SBSPON, RGS7, PTTG1, RPL3, NID1, ARHGAP21, CACNA1E, EBF1, MOB3B, CHORDC1, LAMC1, NUDT15, CDK5R1, TNFSF8, ITGA1, ADCK2, CD86, SPIDR, OSBPL3, TNIP2, SOWAHB, POMT2, CD1C, MTCL3, EMP1, GALNT6, B2M, CCL14, JPH3, TSPAN33, PTP4A2, COLGALT2, FNDC7, MLKL, FAM50B, STS, TAAR1, ITGB1, IL5RA, EML2, STK38L, SARDH, NOTCH4, LATS2, FGF13, NR3C1, SAP30BP, SLC26A4, AMMECR1, CARMIL1, CALY, EXOC4, MROH9, NFIB, RFC1, ASAP2, PPP1R26, ALG6, STK24, MGAT3, TRIT1, RASGEF1B, MARCHF4, UBASH3B, RFC4, DLEU7, CRYL1, TTC19, MEGF11, ZMIZ1, CCDC126, PTPN2, CALR, AP3S2, CYFIP1, PCDHGA4, NIPAL2, TRPV1, PIK3CB, PIK3R5, SEPTIN10, TNS3, DUSP10, TLN2, DDC, GPR183, ACOT13, NFKB1, ATP9B, MEST, MEIS2, MAP2, GATAD2B, CLDN2, ISG20L2, PDIA3, RGS16, ARL8B, ACYP2, NFKBIZ, IGDCC3, CLCN5, SLX4, EGF, XYLT1, OSBPL8, N4BP1, INPP5A, PXT1, COASY, CYRIB, SEC14L1, FYN, PRDM15, ZDHHC5, ETS1, EIF4A1, COX10, IL36G, EP300, IRAK2, LHFPL1, PTK7, TENM4, ITGB3, MRPL15, CTNNA3, ASB2, RIT1, PMEPA1, LETMD1, RGS22, DAB1, DAP, LMTK2, TBC1D4, CRTC3, COMMD1, CREG1, SH3D19, CEP170, CEP170B, GEM, TRIM31, OBSCN, ZBTB46, TMEM190, TRIM2, PPM1H, TTC39C, DCPS, RNF185, RFX2, KLHL28, FOXK2, RCAN2, AKAP12, ABHD8, HDAC4, HTR3A, SYT12, ABLIM1, C18orf32, ZNF358, COL23A1, ABTB2, TM9SF2, WFDC5, MAP7, CD247, SRC, SDK1, RORA, TBPL2, IRAK1, LYPLAL1, TG, LPCAT1, LRRC71, TNFRSF10A, HEPH, DAAM1, KANK2, TCF3, FRMD4A, KIF21A, SCAMP2, PLD1, UXT, SOBP, MYEOV, CAMTA1, SERPINE2, ADAM9, ATP13A4, PTPRC, IFT122, EPN1, CCL22, GLRX2, RUNX3, KDM6B, CTBP1, STK39, CD80, RANBP3L, BCAS3, ADGRD1, TNR, FBLN7, ADARB2, WIPF1, ARHGAP26, GPR39, CTTN, S1PR2, BMERB1, SLC17A1, APBB3, MACF1, PIEZO1, CPA4, PRKAG2, ATXN7L1, AURKB, CEACAM19, PIBF1, KIF13A, FOXK1, FCRL4, RPL4, ATP6V0D1, NEB, FNBP1, KLK2, RASSF6, SOX5, GP2, PHYHD1, ALPK3, PMM2, PITX3, TMC6, VHL, GALNT2, SLCO3A1, PIGT, IL6, CD209, BMAL2, SPRED2, STK32C, RASSF2, ZNF438, ODF1, TNNI1, SIGLEC9, ABI3, KATNAL1, NALCN, CHLSN, E2F4, ALPL, BCL2L1, TSPAN18, EIF3H, ZCCHC14, SLC33A1, EFCAB11, ABR, SPANXN4, MYLK, RGS13, MCM3, S100A3, NACC2, NDUFAF4, LARP4, FGFRL1, BASP1, CASKIN1, GPER1, SLC38A10, TENT4A, DBNL, ME3, HIVEP1, ARHGEF10, AMOT, C2orf80, SBF1, LONRF3, FOXP3, TRIM62, NFIC, KL, CCDC89, CACNB2, ACSL3, UBA1, LRRN1, BUB3, PLCL1, CERS6, MGAT5, AHNAK, MAD1L1, RBM18, IDO1, MTSS1, CCDC146, LPP, EEPD1, CARD10, MOB1B, FNDC3B, MAGEA1, PLA2G4E, TC2N, MTDH, PKD2L2, EXOC6B, MGAT4A, PHB2, TPM4, MB21D2, ARID5B, NFATC4, PDE7B, SMG6, PCP2, HLA-DOA, RAD1, CXCL10, SELE, FBXO11, HFE, GPR87, CTXN3, LHFPL3, FGF22, CDV3, CD96, PBX4, TTC7A, SIGLEC5, CHRNB2, SEMA6A, NEURL1B, RYR1, SRSF1, ZMAT1, SMC5, TULP4, COMMD7, PRKCA, CMSS1, GPSM1, DDX21, BLOC1S6, TERT, SLC6A6, ADAMTS6, MFHAS1, NAV1, MDM4, CARS1, CREBRF, PIK3R6, TRMT6, ADAMTS2, ANO7, DEGS1, LMNTD1, ADAM22, PEX26, MALT1, RASGRF2, EMP3, MCM5, HAS1, LTBP1, TMEM220, AGRN, HAPSTR1, PTAFR, F2R, CCR6, ZNF185, CDCA7, LRR1, HERPUD1, FBXO3, BEND5, ALKBH5, ODAPH, NOP56, DLG1, NFIL3, PLA1A, FNDC1, DIP2C, SSRP1, MDC1, SLC60A1, ST6GALNAC3, STRADA, ARMCX4, PRKAR1B, ANAPC7, RAB24, SDCBP2
Column: 12859_2024_6022_MOESM7_ESM.xlsx-Methylomics_Mutated_vs_Unmutate-gene

Genes (481): WDR1, SH3PXD2A, OSR2, TTLL11, RFTN1, PRDM16, TNFRSF8, SUN1, TLR8, UVRAG, INPP5A, DENND2D, NRIP1, TG, AGO2, ACSF3, PAK1, RERE, HDAC4, POLR2B, AGPAT5, COCH, SH3RF1, PIK3CD, RHOBTB2, INPP5K, GDF7, ERICH1, ARHGAP21, CHD7, NR4A2, PABIR3, BCL9L, ZNF664, MYL4, CD2, EXOC2, AKAP10, TMEM177, KIF13A, HHLA2, EPB41, ZFPM1, LIAT1, MSI2, KLHL21, NXPH1, SIX3, DUSP29, TP73, STAG2, SERINC5, CD34, ZBTB46, C17orf75, TSPAN17, HIVEP3, RNF220, XKR5, NMT2, RFC2, BNIP3, ARSG, PI4KA, SEC14L1, ZNF236, CHODL, ADAM19, MTA1, TCF7L2, HIPK1, SLC22A23, LPIN1, ARSB, CMIP, LHFPL2, HFE, TBCD, SCARF1, KIAA1614, MCF2L2, ABCB6, COL23A1, CYB561, GPR18, FGF7, GPR21, LMO2, TNFRSF1B, BMPR1A, ARX, TLE4, INTS15, CNIH4, DCTN2, SIAH1, RAD51B, SCARB1, DOK2, SPATS2L, ZFP28, RBFOX1, TGFBR3, AHRR, TSPAN32, FBXL18, GALNT2, AFF1, ZFAND3, BLK, DNTT, IL23R, YPEL2, VPS13D, AHNAK, ARPP21, LRRC27, IL4, GHITM, BRINP3, CLDN1, GPRASP3, GNG7, C1QBP, CDK2AP1, FCER1G, SSBP3, SLC38A2, PRMT7, LUZP1, FLT1, LMO7, OXR1, MTNR1A, SIRAL2, NFATC1, SLC9A9, SLITRK3, NGEF, IRS1, TFDP1, FKBP5, EBF2, GPR68, CHD3, PHEX, GFI1, TRRAP, HDAC7, ZNF135, MYB, PMEPA1, ERGIC1, SSB, SNX30, ATP11A, RRP1, MPP1, KDM2B, CTSC, SSH3, RUNX1, GGPS1, DTX1, ZNF589, CX3CR1, TLDC2, CTNNBIP1, ACER3, FRY, PHACTR2, RASGRF1, ANKRD17, CHML, LMAN2, ZC3H3, DNAAF5, ACSL3, DNM3, ACSBG1, RNASEH2B, WDR20, PLN, SH2D4A, TNRC6C, ISL2, PTCH2, TIPE3, ZNF667, TBC1D19, C12orf42, ZDHHC14, LIG4, NFIL3, UCP3, IPCEF1, LONRF3, AGAP1, LIMCH1, FARP1, CFAP47, AGPAT3, PIEZO1, AP3M2, POU2AF3, FOXP4, STAG3, SNX29, POLRMT, RSPH6A, LDOC1, AFG2A, LPL, GRM7, PDGFD, TECR, CELSR1, IKBKG, TIMP2, SPTBN1, FOXN3, APCDD1L, WDR27, LAX1, COX19, HS3ST1, PAX5, TEAD3, ABCC1, MAN2B2, UNC5C, ITIH6, PSTPIP2, MS4A6A, NLRP3, MTHFD1L, TRAM1L1, IRF6, RNF212, HOXD4, CDH23, ERC1, NAP1L4, GABRA5, DCLK2, SMS, ACOX3, CUX1, ZIC4, RIN3, SYNJ2, FNDC7, IGF1R, INTS9, PFKP, ARHGEF18, NCOR2, ZNRF1, BGN, PRR5L, EVI5L, CDC42BPB, YWHAG, CFAP61, XXYLT1, SDCCAG8, CFB, ETS1, PRKCZ, BTBD19, MAFG, NEUROD1, CMTM8, ARHGAP12, DSTYK, CLCN4, PLEC, ZNF710, GNA12, PKD1, CLSTN1, FOXK1, AP2A2, KCNE5, PGM1, VASH1, SLC20A2, WWC3, SMCO4, PRR4, CCNK, CREM, KDM6A, ARHGAP44, FOSB, ITM2C, DRP2, ALOX5, IQCE, CREB5, LEPR, WWTR1, MAD1L1, MMP14, ITGA5, ZNF471, PLK5, DOCK9, PCM1, SCNN1A, ZBTB24, RBMXL1, PHACTR4, RAB20, HMGN3, ITPR1, ROBO2, CMSS1, PLXNA4, WIPF1, RSPO1, SLITRK4, ABCB7, SLC11A2, CHSY1, LRCH1, SETD3, SERPINB1, ZNF827, HLA-DOA, BCOR, TXNDC5, BCAT1, CPEB1, SSBP2, DOCK11, NELFB, ARHGAP35, PAK2, SHC4, AKAP13, ANKRD11, CYRIA, HIPK3, TTC7B, LSP1, RNF216, SECTM1, PTK2, EIF2B3, LZTS2, MRAS, MBNL1, JARID2, CFP, RPTOR, UCHL1, TOM1, PTPRN2, IQGAP2, CNOT3, LYPD5, ARHGAP6, HHAT, CUEDC1, GK, EXOC3L2, TTYH3, MGRN1, STAM, WNT3A, PXN, IRX4, QSOX1, DENND3, ENOX1, FAAP20, WDR91, NRK, TRPM2, SPART, RAB11FIP1, ABTB2, SNX18, KCNQ1, TBXT, CHCT1, SOX5, TNFRSF17, SLC35D4, NDUFS6, DGKD, KIAA0586, DDR2, FAM124B, GFOD1, TLCD5, AKAP12, LAPTM4B, RFLNA, RASA3, FOXP1, PHACTR1, ZSCAN1, KLF7, DCBLD1, SYNGAP1, HOXC4, CD200, FGGY, CXCR6, NFIX, RBM47, STK40, KLHL29, AMMECR1, FRYL, IGFL2, ETV6, GSE1, SULT1C4, ANKRD30B, CLCN7, RAC1, RTL3, FYB1, JAZF1, VAV2, MEIOB, MAP3K3, ABR, CD3E, TMEM187, RARA, KDM4C, VGLL4, SH3TC1, OR4D11, PLEK2, BMERB1, GPC6, PDGFA, MACROH2A1, CERS6, CYFIP1, NETO1, HPCAL1, SND1, PRKAR1B, ZSCAN25, CDKL4, RPL15, SIPA1L3, CARD11, SEC11A, APOL4, ZEB2, COL4A2, DAZAP1, KCNH2, VAC14, TNS3, ANKFY1, SMYD4, NUDT1, RASL11B, CREBBP, SLC38A11, ERBB2, KBTBD11, ITM2B, TRAF3IP2, UNC5D, HBS1L, PLCD3, GPD2, PTBP1, C22orf15, VWA5B1, PLXNB2, OSBPL2
Column: 12859_2024_6022_MOESM7_ESM.xlsx-Methylomics_Mutated_vs_Unmuta-1-gene

Genes (31): LY9, DUSP22, TMEM154, OSBPL10, FUT8, MAP3K8, FNBP1, SIDT1, CD86, NFATC2, CNTNAP1, SNED1, MGAT5, FGL2, USP6NL, FCRL2, BCL9L, MDFIC, RRAS2, LIG1, CD244, EGR3, LDAF1, PPFIBP2, SMC6, ADD3, TPD52, BTN3A3, BANK1, SESN3, LPCAT1
Column: 12859_2024_6022_MOESM7_ESM.xlsx-MOFA_model_10_factors_contrib-Unnamed_1

Genes (33): TP53I11, APBB2, APH1B, COL19A1, KSR2, TNFRSF1B, GAB1, FADS3, TPM2, GLCCI1, LMO7, PEBP1, TPST2, IFT57, LRCH1, SEC11C, ATOX1, WSB2, TGFBR3, HIVEP3, CMTM3, PFKP, MSI2, MID1IP1, ZBTB34, TESC, GALNT2, RNF41, CRY1, CD72, VSIG10, ZAP70, CHPT1
Column: 12859_2024_6022_MOESM7_ESM.xlsx-MOFA_model_10_factors_contrib-Unnamed_6

Paper: PMC11721463 (part 2 of 2)
